Paper: PMC8842255
Gene lists read by software from the paper's tables and supplementary files (Rummagene). Names were converted to human gene symbols, whatever the organism studied; row order is not kept.

Column: Table3.xlsx-Sheet1-Unnamed_2
Caption: Click here for additional data file
Genes (38): ADAMTS1, ANXA1, ANXA2, BCAT1, CALU, CLIC4, CNN3, COL4A1, COL4A2, COL5A1, CRY2, F3, FBXL16, FKBP10, FN1, FTL, GADD45A, GNG5, IQGAP1, ITGA5, KIF21B, KIF23, MSN, NUF2, PLOD2, PPIC, RBMS1, S100A11, SLC1A5, SOCS3, SPRY2, SPTBN2, TMSB10, TMSB4X, TUB, UBE2C, VEGFA, VIM

Column: Table1.xlsx-Sheet1-Table_S1_The_259_known_ferroptosis-related_genes_were_obtained_from_the_FerrDb_database
Caption: Click here for additional data file
Genes (240): ABCC1, ACO1, ACSF2, ACSL3, ACSL4, ACVR1B, AGPAT3, AIFM2, AKR1C1, AKR1C2, AKR1C3, ALB, ALOX12, ALOX12B, ALOX15, ALOX15B, ALOX5, ALOXE3, ANGPTL7, ANO6, ARRDC3, ASNS, ATF3, ATF4, ATG13, ATG16L1, ATG3, ATG4D, ATG5, ATG7, ATM, ATP5MC3, ATP6V1G2, AURKA, BACH1, BAP1, BECN1, BID, BMAL1, BNIP3, BRD4, CA9, CAPG, CARS1, CAV1, CBS, CD44, CDKN1A, CDKN2A, CDO1, CEBPG, CHAC1, CHMP5, CHMP6, CISD1, CISD2, CS, CXCL2, CYBB, DDIT3, DDIT4, DNAJB6, DPP4, DRD4, DRD5, DUOX1, DUOX2, DUSP1, EGFR, EGLN2, EIF2AK4, EIF2S1, ELAVL1, EMC2, ENPP2, EPAS1, FADS2, FANCD2, FBXW7, FH, FLT3, FTH1, FTL, FTMT, G6PD, GABARAPL1, GABARAPL2, GABPB1, GCH1, GCLC, GDF15, GLS2, GOT1, GPT2, GPX2, GPX4, HAMP, HAVCR1, HBA1, HELLS, HERPUD1, HIC1, HIF1A, HILPDA, HMGB1, HMOX1, HNF4A, HRAS, HSD17B11, HSF1, HSPA5, HSPB1, IDH1, IFNG, IL33, IL6, IREB2, ISCU, JDP2, JUN, KEAP1, KLHL24, KRAS, LAMP2, LONP1, LPCAT3, LPIN1, LURAP1L, MAFG, MAP1LC3A, MAP3K5, MAPK1, MAPK14, MAPK3, MAPK8, MAPK9, MIOX, MT1G, MT3, MTDH, MTOR, MUC1, MYB, NCF2, NCOA4, NF2, NFE2L2, NFS1, NGB, NNMT, NOS2, NOX1, NOX3, NOX4, NOX5, NQO1, NRAS, OTUB1, OXSR1, PANX1, PCK2, PEBP1, PGD, PHKG2, PIK3CA, PLIN2, PLIN4, PML, PRDX1, PRDX6, PRKAA1, PRKAA2, PROM2, PSAT1, PTGS2, RB1, RELA, RGS4, RIPK1, RPL8, RRM2, SAT1, SCD, SCP2, SELENOS, SESN2, SETD1B, SIRT1, SLC1A4, SLC1A5, SLC2A1, SLC2A12, SLC2A14, SLC2A3, SLC2A6, SLC2A8, SLC38A1, SLC3A2, SLC40A1, SLC7A11, SLC7A5, SNX4, SOCS1, SP1, SQSTM1, SRC, SRXN1, STAT3, STEAP3, STMN1, TF, TFAP2C, TFR2, TFRC, TGFBR1, TLR4, TMBIM4, TNFAIP3, TP53, TP63, TRIB3, TSC22D3, TUBE1, TXNIP, TXNRD1, UBC, ULK1, ULK2, VDAC2, VEGFA, VLDLR, WIPI1, WIPI2, XBP1, YWHAE, YY1AP1, ZEB1, ZFP36, ZFP69B, ZNF419
